Paper: PMC10753192
Gene lists read by software from the paper's tables and supplementary files (Rummagene). Names were converted to human gene symbols, whatever the organism studied; row order is not kept.

Column: v1.xml-Table_1-Gene_name
Genes (16): POLR1D BIN1 EZH2 SCN1A GIGYF1 ATP8A2 ZFPM2 VPS13B BLTP1 SCN2A SACS BBS9 UBR3 C2orf69 CHSY1 BAG3
